Source: Rummagene, which extracts columns of genes from supplementary tables. Genes are given as human symbols even where the study used another organism, and not in the table's order.

Genes (29): ACTA1 CD22 CD27 CD3D CD79A CKM COX6A2 DES HLA-DQA1 HLA-DQB1 ISG15 JCHAIN LIME1 LTB MB MS4A1 MYL1 MYL2 MYOM2 NCOR2 NIBAN3 PTGS2 RPS26 TCAP TNNC1 TNNC2 TNNI1 TNNT3 TPM2
Column: Table_1.xlsx-Supplementary_1-gene
Caption: total of 47 differential genes were obtained and considered to be related to SD (**Supplementary Table 1**)  47 differentiated genes associated with SD  Click here for additional data file

Paper: PMC9641215
